Paper: PMC12135596
Source: Rummagene, which extracts columns of genes from supplementary tables. Genes are given as human symbols even where the study used another organism, and not in the table's order.

Column: 13036_2025_524_MOESM1_ESM.xlsx-L_vs_Unsorted-gene_id
Genes (56): TBC1D3K, CYP2D6, TNFRSF10C, MYOZ2, MYEOV, TMEM190, NIPAL4, CIMIP5, ABCA12, GIMAP2, FOXI1, DNAJC12, DHDH, IL32, DHRSX, CDH26, NEK5, H4C15, SLC26A9, ART5, PKD2L2, P2RY6, PLCG2, ERICH3, PCDH19, PAX6, FTCD, CYP27B1, SYCP2L, SAMD13, RET, TCP11, NOSTRIN, STARD6, P2RY4, EIF3CL, CAMK2B, GOLGA8J, VAMP8, SLC26A4, GPR21, ASPRV1, GRB7, CXCL10, OR1L8, SLC10A5, PITX3, H3C1, GPRASP2, ADGRE2, ERICH6, PRRG4, PRLR, WFDC3, TDRD6, TOGARAM2

Column: 13036_2025_524_MOESM1_ESM.xlsx-M_vs_Unsorted-gene_id
Genes (78): VTN, KCNAB1, C6, PLCG2, TACSTD2, RGL4, LVRN, TMEM190, TTN, CLUL1, SHISA8, RIMS4, C1QTNF7, C1orf105, DNAH17, OVCH2, STPG3, SP7, SETSIP, VIL1, CNTD1, TBC1D3E, EML6, TMOD1, TEKT4, NRG4, TOMM20L, SLC25A6, TIGIT, H2BC13, METTL21C, TBC1D3K, TAS2R14, TBC1D3G, NECAB1, ASB14, DHRSX, SERINC4, SLC3A1, ERICH6, ADAP1, CFAP126, HBE1, RGPD5, NLRC4, GPR21, GPLD1, PMCH, CCDC200, GJA3, SPMIP11, AMBP, CLEC20A, TUBB1, CFP, MMP8, IRF6, CDHR2, RHCE, FGF14, MAB21L3, ATP1B2, TTC36, CP, ANKS1B, CA14, IL32, TBC1D3I, EIF3CL, LRRN1, ITK, KRTAP5-9, FRMD7, SAMD13, KCNG2, CLVS1, ZNF835, GRHL1

Column: 13036_2025_524_MOESM1_ESM.xlsx-S_vs_Unsorted-gene_id
Genes (123): E2F7, HAVCR2, H2AC14, TMEM139, FGF22, H4C15, PALMD, KCNH1, REPS2, SCN3A, MGAM, KRT23, NPPA, SH2D4B, GSTA1, CDH15, FNDC1, SH2D6, SHE, FMOD, LOC112694756, FGFR3, RGPD6, EIF3CL, HES2, ESPL1, C7, TPPP, ONECUT1, EFHC2, GRK7, BPI, PERM1, TICRR, TLCD3B, RBMXL2, KLRG1, BHLHA15, MMP21, TBC1D3I, CDK1, RUMY3, BRIP1, CCNF, HID1, ADRA2C, RHBDL3, PSG9, TOP2A, SLC26A4, F11R, PTTG1IP2, H2BC10, PNPLA5, GIMAP2, CILP2, TNFRSF13C, H3C4, PDE4C, CLCNKB, SERPINA5, ADAP1, PATL2, IL22RA1, LOC105376335, CAPN12, AP1M2, E2F2, PSG2, SUSD2, SPMIP11, LOC102723728, WFDC2, PKMYT1, CIMIP6, USP44, PLD4, ERICH5, IL17RB, CSPG5, HSFX4, MGAT3, IRAG1, HASPIN, PTCHD4, AURKB, B4GALNT3, UBE2C, CHGB, NANOS1, ZCCHC12, GOLGA8O, AUNIP, CHODL, NR2E3, KLHL30, EXO1, FGF11, ESCO2, FCRLA, PAPPA2, NEURL1B, GABRA3, RAB17, DRC5, E2F8, HCAR3, INHBB, NEIL3, FPR1, RIPOR2, LAMB4, SACK1D, GADD45G, MMP20, NPIPA2, FIBCD1, FAM228A, UTS2B, FBXO43, CCDC200, KIF18B, GPR20
